Paper: PMC7517630
Gene lists read by software from the paper's tables and supplementary files (Rummagene). Names were converted to human gene symbols, whatever the organism studied; row order is not kept.

Column: ol-20-05-12122.nxml--Unnamed_0
Caption: CI, 0.413–0.732; P<0.001 were associated with worse OS compared with the high expression group (**Table II**)  Univariate Cox regression analysis of immune related genes of patients with lung adenocarcinomaImmune related geneS100PCPABP1BIRC5IGKV4-1IL11INHAINSL4ADRB2LGR4VIPR1
Genes (8): ADRB2, IL11, S100P, BIRC5, INHA, INSL4, LGR4, VIPR1
